Paper: PMC12354869
Source: Rummagene, which extracts columns of genes from supplementary tables. Genes are given as human symbols even where the study used another organism, and not in the table's order.

Column: 41598_2025_Article_15565.nxml-Table_1-Immune_cell
Genes (14): CCR7, MS4A4A, PTGS2, ITGAX, IRF5, HLA-DRA, NRP1, CD8B, HLA-DQB1, CD79A, ITGAM, VSIG4, CD1C, HLA-DPA1

Column: 41598_2025_Article_15565.nxml-Table_2-Immune_cell
Genes (23): LAG3, STAT4, GZMA, MYADM, CXCL13, FGFBP2, CD4, TGFB1, IL7R, TNF, SELL, TNFRSF9, LAYN, IFNG, IL2RA, BHLHE40, STAT5A, FCGR3A, GZMK, STAT1, CXCR6, CCR8, CXCR3
